Paper: PMC12767351
Source: Rummagene, which extracts columns of genes from supplementary tables. Genes are given as human symbols even where the study used another organism, and not in the table's order.

Column: media-1.csv--Unnamed_0; media-1.csv--Name
Genes (1657): MFAP4 NUDT10 NPAS3 RAD18 LPAR4 CALHM5 SSTR1 CPN2 TDRD5 PBK RUVBL1 TSPAN11 SGCD GNG2 ALDH1A3 CADM4 H4C11 TBC1D31 ROCK2 ZNF676 CHD5 ELAVL3 ARHGEF17 RAB3C P4HA3 SHE TPH1 KLHL38 TNFRSF13B SLC28A1 ZNF729 ARHGEF9 TH CPB2 ZNF454 DYDC2 RPA3 LGSN MARCOL ZNF138 ZCCHC12 GAS6 ITGA9 PCDHGA12 UGT3A1 TSKS GPR146 MALRD1 SVEP1 ISM2 KIF26A PCDHA8 TP73 CP SLC39A11 SMCO1 TRIM54 ELAVL4 BEST3 CHRNA6 FOXD3 TLL1 RP1L1 CALML5 FAIM2 WNT6 RASA3 HAND1 CD177 TADA1 NDC1 ZHX3 MARCHF2 ACSBG1 EYA1 CTIF CAPSL ZNF853 PLPPR5 CLVS1 ERG CYP11A1 BMP5 KCNS2 PDZD4 PAX9 STARD13 VWC2 PIP5K1C HOGA1 KCND2 NGF SYT11 CRB2 GGTA1 DRP2 SPATA22 RTL3 WNT2 DIP2C TFAP4 RCC1 DSN1 SERPINB13 RDH12 USHBP1 PTGIS GAS7 COL6A2 ESPL1 B4GALT6 PKD2 CACNA2D2 TMX4 IYD VCL SFTPB FAM20C FOXH1 LAMA2 PHF21B FGA KCNC3 KHDC4 SLC38A1 DUSP3 TARS3 TMEM132B MAGEA3 THEM5 FGF6 CFAP77 SCN11A KIF19 UQCC6 MORC1 ZBTB20 MYLK4 HBB CFAP45 EFNA3 ZNF610 SCGB3A2 IRS4 ZBTB4 NTN3 FAM180A ZBBX COL25A1 C1orf167 ANKRD53 SERPINA6 OXLD1 TNFSF11 THSD7A DIO3 FBLN2 IQSEC3 GATA4 PDGFRA SLC2A12 PAH DBX2 CYTL1 AQP12B KLHL33 EPHB1 BEGAIN HABP4 MYH3 HHIPL2 ANKRD55 HAND2 PDSS1 TNFRSF18 FGF9 NAP1L3 RBM20 CTSG REV3L TRIM11 NEURL1 ADCY2 LRP1 GLP1R IGFBP1 SERPINA4 GJB2 SLC5A8 CASP2 CSPG4 FOXL2NB CAMKV KLK14 NID1 MAP1A GPR21 CILP SLCO2A1 TOX SLC37A4 TCEAL5 SERPINF1 CACNB3 COL16A1 REXO5 LMNB1 WDR72 KCNE2 GP5 PTPN5 PDGFD ZNF497 SLC33A2 DNAJC9 HIC1 NUDT5 SRF SGCB PAICS SOD3 HSPA1B COMTD1 TPST1 LATS2 PDLIM7 ACRV1 RORB CEACAM4 RASL11B MRPS12 NSG2 EBP PAPPA CNTN2 UTRN SLC4A9 FGF23 LTBP3 USP12 BIN1 GP6 TIMP2 CPO KIAA0513 CSDC2 CABYR CCR9 TESMIN EPHA5 NTRK2 UGT1A10 ITSN1 ABCA8 SLC68A1 PTPRN2 POLR2H ODAD3 PCDH11Y SPRR2F RGL1 TXNRD1 PLSCR4 DPYS CTSV H2AC20 CACNA1C TEX101 ZNF736 COA6 SMIM36 KCNA6 ACTL6A LCE1F SDC2 NLRP4 CFTR CYP2A6 SLC1A3 SGCZ PRAC1 CD1B CD160 NPPA CCN5 CHI3L2 ILK CCDC185 HSPG2 EYA4 NKX6-3 PHEX CASP14 SARS2 EEF1E1 FBLN5 NEU2 SPMAP2L UBE2S GABBR2 CDKL1 MRGPRX3 MEF2D NCAPD3 OPRM1 FREM3 DAZL TTN NEB GLYATL1 ALOX12B TCP10L SPINK9 VIT PAGE5 MT1M LAMB2 TGFB1I1 PPP1R12C VCX3A DNAH3 ANKRD29 TEX26 THRA TTLL6 TEX55 ATP13A5 MCAM TUBG1 CLDN11 DACT2 TMEM151B EPHA1 TOPBP1 CRHR2 SLC6A19 LAX1 MKRN3 OOEP PARVA CMA1 KIF1A STXBP1 ABCA6 PEAK1 KLHL5 ZEB2 UCN3 SOHLH1 FOXN3 SLC1A2 S100A14 LY6G6D CYP27A1 NBPF4 ATP8B4 SLC44A5 C5orf46 KRT77 CNTN5 KCNK13 SYNC CHMP4C HMGCS1 FBXL8 SLC47A2 QRFPR SERPINA3 LRRC45 MYADM IL6ST MOGAT1 OPLAH ITGA1 RPS17 MAS1 SBSN KRT6B FBXO45 STK32B FBXW9 ABCG5 COL13A1 KCNK2 DNMT3L SP7 STUM CLU GNG3 RBP7 CDKL4 CCDC166 GPR17 PPAT MAP1B ANTXR2 ZP1 HILPDA LRRN1 MUC17 ZC3H8 H2AC6 IHO1 SYPL2 FBXO31 ZIC2 SEMA6D KRT5 SLC17A4 EFEMP1 TMC3 ANO1 RXFP3 CYP4Z1 PCDH11X TFAP2E HMCN2 NBPF6 SPRR2B MPV17L FBXO30 IGFBP4 GRIK1 AP1S1 SLC26A3 DNAJC5B MRPS26 ERC1 PAPOLB C1R DCHS2 NRP2 SS18L1 MTNR1A TES UTS2B RCSD1 NELL1 TMEM63C LY6K MAB21L2 PLAAT5 TSHZ3 DAND5 RGS6 KCNJ12 OTUD7A MROH6 KCNJ4 GTF2A1L RAET1L COLEC12 ANGPTL5 RGS9 FGF2 ATP5MF CHRD MAGEC2 GYPC SLC22A31 CLIC3 PRKCZ GPR42 CD302 CPXM2 HEPH SPRR2D ERO1A TSPAN7 FABP12 SMAD7 GJC2 NFATC2 HEPACAM GFUS CRNN DCN GLI2 TPSB2 CORO1C SHMT2 ECM2 ZNF385D GOLGA8K GRM3 CHGA PEG3 WDR87 MFAP5 MRGBP TEX19 CHEK2 LDB3 PSG1 OSBPL1A FZD7 INSRR LRRC18 RAPSN IL22RA1 ZC3H12B MRAS AANAT CREB3L4 IL2 C11orf86 PCK2 MASP1 ZNF106 KRT222 SERPINE2 KCNB2 HSPE1 CAVIN1 GTF2H4 DRD2 PSMA8 PJA2 CA5B FMO2 CDH11 NLRP6 RPE65 DCUN1D3 PIP4K2A SPATC1L BCL2L2 KLK2 TMPRSS11D PACSIN1 CORT NTF3 IL17RB LYVE1 CD300LG MGAT4C IL5 AXL CD164L2 CLEC2A WDR4 ZGRF1 ANKEF1 BOLL GALR3 CTAG2 KIF22 C3orf49 ADAMTS16 PLXNA3 MIS18A ZNF692 POU5F1B NECAB2 LYPD6 ZMAT4 MYBPC1 GPRC5A COXFA4L3 EN1 INSC FKBP6 TEK KIF4B ACVRL1 NR2F1 SAG CNFN LRFN2 PCGF1 THRSP CTSK FAM47C RGL4 CYP2C9 DSG1 DUSP8 GRP BDNF GALNT17 DPPA4 SEMA3G FANCL DHCR24 DEFB126 NID2 NTSR1 RGR KRT2 GPR155 PSG8 ZNF98 IGFBP7 GRIN2A CLEC4M NFATC4 CD200R1 GEN1 NETO2 SLC35F3 ZNF716 ITGA5 KEL SLC5A3 FAM168B FDX2 ENPP1 CCL17 PCDHGB7 PTGIR PPP1R14B TULP1 RFX2 CHST8 NME1 SPMAP2 LEP CDC42BPA AMOTL1 SCN2B PROK2 LDLRAD1 SPART ENPP3 MPL THBS4 PEAR1 ASB10 CKS1B PDE10A DNAH17 INKA2 PRICKLE1 NUDT1 EHD2 NXPH1 CHCHD1 CCNA1 TFAP2B ANKRD63 PRKCB CENPX CALHM3 CDC7 HTR2A CIDEC CCDC102A KRT32 SBK3 AGMAT ZBTB47 SLC5A1 PASD1 MYH13 DCC TEAD1 ZFP42 FAT4 NHLH2 CYBRD1 EPS8L3 FXYD1 BSND SSPN OPTC HEMGN GOT1L1 UGT2B11 MS4A8 CLEC18C TBC1D7 AHRR FCRL1 C1QTNF9B CYP2F1 BOLA2B ZNF280A ARHGAP1 AGBL4 IL26 RTKN2 OMD POU6F1 DCLK1 FIBIN HGF ASCL5 POP7 ABCC8 C1QL4 OTOP3 ANXA6 SDC3 STXBP5L ART4 ESPN MS4A5 DHRS7C CLEC9A PYGB CLMP WDR49 PRSS56 PPP1R14C SLC6A14 TMEM255A ACTBL2 ANO7 CPA5 CTNNA3 TIMM8A BRIX1 PGA3 SH3D19 CCDC34 GPER1 STK31 LMX1A LSM4 CCDC38 POLR3G NUSAP1 CAGE1 CENPVL3 C6orf15 KLK13 EFNA4 SCN4B RUSC2 TEKT2 CDH4 NCBP2AS2 MEF2C SERPINB10 TOR1AIP1 EFCC1 KIAA1614 ITIH3 RFTN2 SAMD4A HPGDS PRSS27 HUNK FABP6 RNF212 PLPP7 PLEKHA4 PROX1 TRIM67 CENPM GYPE SSC5D KRT6C MTERF3 ANKRD34B KCNIP4 CPA6 DHCR7 OAF KERA KLF1 LYPD2 DNAH11 CERS3 SULT4A1 HOMER2 NRIP2 PLPPR4 GDPD4 PCDHA10 GDNF COLEC11 SST SLFN13 PCDH9 SUPT20HL1 KRT14 GSG1L SPRR1B PCDHB15 SHANK3 VSIG8 TPD52 LCE3D HSPA12B AADAC MUSK TENT5D WWTR1 COL21A1 ZYG11A RFLNB HES6 TCHH LRRC4B PCOLCE2 SMARCD3 NR0B1 PIP THBS1 PLA2G5 SLX4IP UCP1 STAT5B DPT CPB1 BPIFB2 ADCK5 LHCGR KCNK17 CDSN KLK7 DDX11 ENDOU TRARG1 MOCOS SLC30A2 RAP1A TCF4 VCX2 SORCS3 SUPT20HL2 PDCD2L AMPH SHISAL2B PCDH8 MGME1 FAM228A ADRA1A RECK CNRIP1 REG4 TTF2 VPS37D MUC22 PLA2G3 TENT5A PITPNM2 KCNIP3 ABL1 GPR78 LHX2 SERPIND1 C14orf180 PIWIL3 CEACAM7 OLFM1 ALK STMND1 ABCC9 RANBP1 RSPO2 MN1 HMGCLL1 PDRG1 L1TD1 UNC80 EID3 ADGB KRT20 KLRC1 PNMA1 CENPW PALB2 DARS2 PGLYRP3 PRAP1 HPN COL6A5 LHX6 SETBP1 SOAT2 GP1BA EBF2 GPR55 GLIS1 MRPL47 SERPINB12 DBI ARL6IP1 PCDHA3 ZSCAN2 GRM5 DPYSL2 LRRN2 PRPH2 ESX1 DENND5A SNTG1 GPC6 SMUG1 NOS2 SLC22A11 CDH17 HRG SLC28A2 RGCC EMX1 KRTAP4-1 ANGPTL2 NPR2 RFC5 SOX2 KRTCAP2 TRPA1 SPTBN4 STOML3 NFIC WEE2 STAP1 PGLYRP4 C6orf118 DSC2 SNRPF IAPP DLK1 ATP2B4 H3C4 ACTN1 CHRDL1 MMP10 RD3L RERG ZNF749 SYT5 ITGAD GMNN ZNF485 SMCO3 PPARGC1A CEP72 KCNT2 TMCO6 P2RY12 MYH2 AGR3 PSMG3 GUCA1C OR1L8 ADPRHL1 PKD1 DGKG SCN3B TBX4 ZMYND19 GSTM1 SLC52A2 SCN2A GLRA3 FAM25A PNMA8B ZIC4 ZFPM2 MZT1 DAAM2 DCAF12L1 CT45A10 KRTDAP ANO2 BARX1 FLAD1 HGH1 MB FGF11 FBXO32 TCEAL3 NDNF MAGEA12 IRX4 NXPE3 DCHS1 ANGPTL7 RAB3IL1 ZNF730 GGH RYR2 SLAMF9 UTS2R RMI1 KLC3 MRPL13 SCN3A MAGEE2 MYH1 DYNLT5 TMEM236 LMNA CALML3 CELF6 MASTL VRK1 TMPRSS11F KRT24 SLC26A4 KATNAL1 EBF3 PABPC3 RNASE1 NOP16 KCNE4 HOOK1 GARIN4 SHC2 PDGFC RBFOX1 KCNJ3 TACR1 HOXD4 FAM133A LGALS7B PSORS1C2 ATP8B2 SPRR2G ARL14EPL CFAP119 DNAJC18 FANCD2OS TNFSF12 SERPINI2 MUC5B TARBP2 ENTPD1 BEX1 TWIST2 SLC25A4 KCNA2 ISL1 FOXI2 PDE7B CSPG5 CEACAM16 MAPRE2 LGALS7 CBX6 MUC7 OCIAD2 LGALS9B ZWILCH TEX48 GUCY2D MREG DACT1 SACK1A TRIM10 TTC28 TPSD1 CBLN1 HSPH1 MT1H WDR64 CCDC80 ABCA4 FOXD4L3 OAS1 SAMD11 POU2AF2 SCRG1 ZNF722 TLCD4 GABRR3 CYGB FUT6 GFRA2 MIX23 RPL22L1 SELENOI GPR162 NUPR1 PRLHR CYP2A7 SNX9 DONSON RPP40 CEACAM6 CFAP65 MCM7 PRX SYNE4 GOLGA6L7 GNG11 ZEB1 SEL1L2 BID MYO3A H2AP RSPO1 ISL2 MUC21 NXPE4 SLURP1 EPCIP CCDC137 DSC1 SLC30A10 FBN1 C5orf52 SLC47A1 L1CAM ZNF117 MROH8 GPR135 KLK12 KRTAP3-1 CELF4 TACR3 SOX5 EDIL3 PBX3 TRH KCNH6 TPI1 OR56A3 PACC1 PNMA2 CDKN1C AKAP13 ROR1 BCO2 LIPM ZNF107 INHBB TTR AQP12A OR2C3 RPS10 KIRREL3 TPPP2 ONECUT3 DKC1 PLXNA4 SPINK5 RASGEF1C HABP2 GOLGA7B VSTM2A SPDL1 NKX2-1 SCN1B PSMA2 IZUMO4 BPIFA2 SLC17A8 CACYBP ADRA1D PNMT CLCA2 SLIT1 C11orf21 ADCY9 ITIH1 ABCA9 BEST1 TSPAN8 DENND2A CDC42EP2 PROS1 MIF RHCE NOS1 ROCK1 KIAA2012 UQCC3 TRIM7 KCP CHCT1 CADM3 DPY19L2 CLVS2 TIFAB GABRG3 DCDC2C TRIML2 SERPINB11 SPINK6 DCAF4L2 GRIK5 MRGPRF RCC2 SP5 GBP6 CHRDL2 SFTPC STYXL1 PTTG1 ATOH7 C16orf96 FSTL1 CNGB3 SRD5A1 ACKR4 PXDC1 SALL1 HOXB2 ACMSD DBF4 BTG4 C14orf132 SERPINB7 ROBO4 DNAJB13 PIEZO2 FGFBP2 MYLK2 SLC10A1 HPD PUS7 CHIA DDX39A PAFAH1B3 ACOT12 ELMO1 ME1 FUOM IL33 DNASE1L2 TSLP FCER2 DDR2 TMEM171 IQCM MYL10 MZT2A RAMP1 DIRAS3 NKX6-1 GALR2 OLFML1 POTEF SHISA3 CC2D2A CALHM1 FTHL17 VSNL1 S1PR2 ZNF385B TRIM31 FSHR NMU DNAH9 ELN PSG6 MEF2A CDK5R1 SELP HOXB4 AKR1E2 FCAMR CRISPLD2 SOX8 INPP5A IL1RAPL1 PRSS21 OTP RAET1E SMYD2 CREB5 TRIM15 FER1L6 FIGLA NOVA1 FGF8 IGFL3 FEZF1 GABRA2 SLC7A3 NOL4 CHRNA5 RCVRN IL20RB PCDHGA3 RRP1 CFAP20DC KRT75 EMP3 MEPE RAX HSF5 USH2A MAGOHB TMEM132D GSTM2 XIRP1 AKR7A3 TSSK6 GAST XRCC3 GRID2 EML1 CYP1A2 PANK1 ZSCAN16 GALNT16 LRCH1 PRRG3 AADACL4 A1CF COL9A1 GGCT MS4A15 PCDHGA11 M1AP FGFBP1 HES2 LHFPL6 FCN2 CDH16 CARD18 C3 ZNF878 CRIPTO SLCO1C1 HTR4 DLGAP2 GPT2 OSR1 SMLR1 NUDT8 CYP19A1 TTLL11 GLT8D2 GRID1 GPHRA NDST4 PKDCC RELL2 NQO1 MAT2A S100A7 FKBPL LRP1B APOBEC2 ATRNL1 GNG8 ADGRD2 GHRHR MRPS24 INCENP CCDC167 HS6ST3 CMKLR2 POTEG COL22A1 SFRP1 EDN2 CA5A CLEC4G TIE1 ACOD1 STK40 B4GALNT2 MYCBPAP ANK2 BNC1 C6 ZNF681 NCR3LG1 DEFB124 ZFHX4 CPA4 GSTA2 C1QTNF4 DMPK ATP2B3 IL38 SNED1 MYOD1 CCDC141 FLRT1 MND1 PRKG1 POC1A ABRACL UNG CD70 TBX5 NCS1 GC TGM1 ACTN2 FGF19 SCARA3 SLC19A3 GJB6 IRX2 RGS11 TNMD NIPSNAP1 TOX2 MGARP STEAP4 TBR1 GALNT9 SLC2A13 CHRNG CCDC138 PKNOX2 CXCR1 PPP1R16A RD3 ENTHD1 ERVFRD-1 NUGGC CYS1 UNC13C H2AX SNRPB SLC25A48 SBDS TDRD10 TRPM8 LRRC38 DCDC1 MAP1LC3C FMOD MAFA C9 UGT1A4 NTN1 CES1 PHF24 ADIPOQ HTR7 MAGEA10 FGFR1 CLIC4 BRI3BP FANCF MAF NAV3 SUN3 CRYGD MYT1L RPTN NEUROG3 PITPNM3 ACOT13 CGA MRPL14 PODN IL36G HLA-G NRXN1 MAP3K3 TRIM72 PRKAG2 PTCH1 NUDT7 SQLE TGFB3 GALNTL6 ATG9B ALX3 IGF1 SREBF1 TCEAL7 ZNF521 MAGEA11 SLC6A20 DNASE1L3 CCN6 MAPK13 SLC34A2 ZNF25 TAFA2 F8 SLC6A13 GAL3ST3 SOX6 CCT5 LRCH2 FAM163B LSM11 HOATZ CAMKK1 NXPE2 PAM NRG2 GPR149 CCSER2 ZNF92 ANKRD2 DCX NKAPL EPB41L2 KRT16 THOC3 C2CD4A CPLX2 TRAK2 CD79A MYOT XPNPEP2 RGS13 ESRP1 TEF NRSN1 PLCB4 MKX SLC18A2 CNGA3 KCNH4 HPR ALOX12 MMP23B CYP3A43 PIWIL1 LAMA4 LGI1 CHRM1 IGFBP5 CEMIP SFRP4 KLHL42 SPON1 CRTC3 MCM5 BPI CLDN10 DBNDD1 MACROD2 MLXIP ANKRD34C HECTD2 SPIB ZNF385C STARD8 SLC17A7 BTBD19 HTR2C MAGED4B KCNA1 SULT2B1 SALL3 SLC35D3 C15orf62 CSTA MAGEC1 HSPA12A KLHL40 CCDC27 KPLCE C10orf71 LILRB5 TCL1A CD99L2 GFPT2 ARTN TNRC6C MTTP PLK3 AJM1 MTFR1 PTPN21 MEP1A ZNF559-ZNF177 NETO1 NPIPA3 SLCO1B3 RPS6KA2 SIM1 GSDMA XYLB GABRA3 CXCL12 PLIN1 LYPLA1 SLC12A3 SIK1 FGF14 DCAF13 DUS4L HHIP DTYMK FAM124B ZNF728 HTR3E EPPIN PRR7 MPPED1 ZYX SYNPO C4BPA PIP4P2 KLHL4 PLA2G4D KCTD16 LRFN4 CNTNAP1 CALN1 SH3RF3 SPIN4 NMRK2 ACYP1 SACK1G COLGALT2 PYCR3 TLN1 LHX9 CDK15 ARSB CXCR5 BPIFC UGT2A3 RELN ADORA1 ASB16 TGFBR2 MBNL1 ATP6V1B1 MYB SLIT2 CGB3 ZNF675 ACTA1 SERPINA9 MRPL36 MTNR1B ENPP6 DPPA2 ARHGEF38 PPP1R12A PM20D1 PRPH KDF1 KRT6A KDM6B TRIL ULBP2 ZNF536 GPAT3 CNNM1 PODNL1 PGM2L1 EVX2 CDH20 PTX3 MRS2 CRTAP IGDCC4 HDAC4 ZNF492 CEBPE PDE5A ST8SIA1 LRRTM4 FASTKD3 HSD17B6 TMEM119 SCD LRRC61 TPO BOC PKMYT1 TMPO PXDN PTPRD BMP10

Column: media-2.csv--Unnamed_0; media-2.csv--Name
Genes (1213): PPDPFL ST8SIA6 TSPAN10 STK38L FADS2 SBSN LONRF1 METTL1 UGT1A7 PCDHA11 PSAT1 CXCL10 CACNA1E EPHB2 PALS2 IGIP ACVR2B TMEM196 SLC12A5 TAGLN3 CXCR4 CAD TMEM223 OIT3 ZNF750 POTEH GDF5 TRPM6 ATP2A3 TMPRSS11B MTHFD1L TAFA1 CSPG5 BST1 CDC25B ASPG FZD10 LBX1 TEX30 LPCAT1 PYY TMEM95 CDKN2A KNOP1 KDM4D SLC1A6 NRIP3 AGRN GLTP DRD5 TMEM232 XAF1 TRIM59 COLGALT1 SATB1 FOXA2 SLC30A2 PRDM16 ERAS PXDNL SLC16A6 RNF125 ANKS4B GRIA3 IGF2BP1 CACNG8 A2ML1 HEATR6 C10orf105 MAGEA4 TMPRSS11D BANK1 CTHRC1 CEP131 TRAF3IP3 KRT20 YEATS2 PFN4 SULT2B1 GALNT6 BHLHE40 SLC25A21 SERP2 CDC37L1 ADAM12 ODAPH OR8A1 LRRC49 CHD1L KRT1 KCNA1 GSTA2 BNIPL MEP1B RBP5 KCNS3 TSPEAR SMYD2 MAGEA12 IFIH1 CITED2 SEC14L4 IFIT2 CDK5RAP3 SERPINH1 SEPTIN1 SH3BGRL2 STPG3 KRT38 MAGEA3 BARX2 AKR1B1 MAGEA9B SEPTIN5 CCDC18 FZD2 TEX15 NCAN NUCB2 XPOT LCE1E PTHLH RNF225 NCCRP1 GCNT3 NICOL1 ARVCF DISP2 CASP9 ARL9 DBNDD2 ALB FRMD3 CNIH2 ACYP1 SHISA8 CFAP157 GABRA4 CXCL5 BCL10 HCN2 RAB42 SH2D5 DPYSL5 NXPH2 ERRFI1 SPNS1 GRIA1 MATN3 HMCN1 FCRL2 GPR137C PROSER2 MAT2A C6orf141 RHBDL1 EPHA2 RNF213 PDCD4 NUP210L PLA2G2D GPR180 KLK11 ONECUT3 SLC7A11 RAB3C NAT14 SOX7 IFIT1 SERPINC1 APELA ACAN CYP39A1 GRK7 WNT2 MUCL3 IL22 WDR17 B3GNT5 HOXC12 FPR3 GAS2 LMNA FAM133A CABYR ARX ZNF525 RHEBL1 PPP3CB TMEM233 POSTN PILRB PDIA5 COX4I2 HSD17B7 DDX53 LORICRIN APOBEC3B CAMK2N2 FNDC3B MID2 NXNL2 ASIC5 MPP7 DLK1 FEV SHROOM3 ABCB9 RAB3B PRR9 PSG5 SP9 ARHGEF38 KIAA1671 KASH5 CCDC188 PER3 VSTM5 PHACTR3 HMGB2 CTAG2 TEAD4 RPRM ITGB4 CGAS ESR1 CCSAP GBP1 BLOC1S3 SUCNR1 PSG9 PPEF2 LDLR FAM135A HSPB2 DNAJC27 FGFBP1 LYG2 IER2 CASP6 MMP20 KCNK13 ZNF850 CELA1 PROKR1 ADRB2 GGN PSG4 PFKFB3 DAPL1 ADH1C ICAM3 MMD CALCOCO1 ANKRD62 CSF2 TAC3 SHOC1 CHIT1 CLBA1 ZMAT1 IPCEF1 ADGRE2 VCAN PRELID3A UGCG FAM3D CA6 LRGUK BEND3 BTNL9 ACRBP SATL1 LAMP5 STC2 ZAR1 SNX22 VARS2 KDELR3 TMX4 SNX10 SHF SNRK TRH TGFBR3L CREB3L3 ZBTB21 ACTBL2 POLR1G PCDHB4 SPRY2 FCGR3A WEE1 ANKRD61 FAM177B CAPN14 BIRC7 ISM1 KRT13 AICDA C16orf96 OLFM4 YOD1 TRPM2 CES2 PLXNA1 CCDC166 OR51E1 ITGA3 OTOP3 SLC2A6 DCUN1D3 RNF152 ANKRD55 FCMR IVL ID3 FAM151A COL11A2 AVPR1A PANX2 STX11 LAMA3 TGFBI CTTNBP2 LRRC15 ZMYND10 MICAL1 HS3ST4 DCLRE1B KLK13 MOGAT3 PWP2 SPOUT1 SLC34A3 BGN KRT81 TRIT1 CACNB1 AMTN DDX60L LYPD3 C15orf62 SPMIP9 ALG3 LMX1B WNT7A TSC22D2 TREM2 CCDC157 HIPK3 COL5A2 CRNN IL31RA TRIM67 FUT2 ACER1 MKRN3 SLC39A14 CDKL4 ZPLD1 KAZN DIAPH3 PRSS27 PPARGC1A SLC9A5 PDE6A RNF222 IL5RA TUBB IFFO2 TMEM89 GARIN5A ITPKA HRNR ELL2 ANLN IGSF5 TBC1D26 LAMA1 SYT4 CDH16 MAP3K8 MMP3 G6PD RIMS1 PCSK6 PAX3 CEACAM7 MET PIM3 COL5A3 TGM4 PLA2G2A NUP107 TOMM34 ASPN PRL CIDEA TMEFF2 LRR1 JUNB CIMAP2 PLA2G15 BCL2L12 COL5A1 MEN1 OR7A5 FBXW12 SPATA46 CLC ARL14EPL CENPL FER1L6 MAGEA9 RGS7BP TMEM74 ALOX15B PDX1 FOLR1 ANGPT4 CD109 BTNL2 LOXL2 C12orf76 SNAI3 ARID3C POTEF GOLGA8R SEC14L5 CLCA4 FBLL1 RTL10 DLX1 CLDN24 SYNGR1 LCTL CD300LB IZUMO1R NT5DC4 H1-4 DUOXA2 TMEM106C NKX2-5 SMPDL3A TTI1 CHRNA9 FGD6 MSR1 KANK4 MAP2 ECEL1 LCE1F STK32C EPOR IFNL3 CYP26A1 SPDYA KLHL15 PPM1E HDGFL1 ATAD3A PDE4C PROZ BTC DISP1 BCAT1 PPP2R2C GPR42 PGPEP1L PLA2G7 S1PR4 DKKL1 P3H4 PCYT1B LOC441239 KRT2 GMFG ABLIM1 TREML1 ETV5 NPAS3 FBXW10 TTC22 GAS2L3 CITED1 GOLGA8T ARC SFTPB TMPRSS6 SMC4 EMID1 CCDC198 CPN2 EPGN GPX8 NKAIN4 TNC TUBB8 SPINK5 STMND1 ADAMTS14 PLXNA3 KHDRBS2 HOMER3 EPHA8 ZNF530 ZNF728 LYL1 BEX1 KRTAP2-3 CLEC18C PEG3 GPC5 POLG2 CGB7 KLHL14 CDX2 TRIB1 PRLHR NUAK1 TCEAL5 PDLIM2 MTHFD2 ANXA1 NOX4 TMPRSS11E DNAAF1 SPDYE2 LINGO1 LCN1 CTNNA2 ACTL8 GBX1 EPSTI1 VCX3B IGFBPL1 TMEM215 IL26 PAGE2 TLR10 NOD2 SMAP2 NANOGP8 GABARAPL1 ASNS ZG16 FAP CHST13 ANKRD37 PITX1 C1orf105 RFX8 AGFG2 SASS6 FADD PRSS53 ETS2 AGRP CDH24 C4orf46 PLAG1 KIZ SPINK7 TIGD1 DUOX1 APMAP SLC38A7 FOSL2 CPA5 CDHR2 PLAU GBP5 MIDEAS LMNB2 RPTN SERPINB1 PCDHGB6 IL36A ASMT SLC35D3 OR5K2 KLK12 ITPR3 PLOD2 SLC2A2 IL1RN SLC16A4 PLA2G4D CLCN2 FRAT1 TTBK1 UAP1 SSX1 PROK2 CNTN3 RFWD3 ZFP69B SLC9B2 GABRA2 CNFN PAQR8 JADE1 MED10 TYRP1 CHML CCR3 PTK7 RSPO2 LGALS7 CXorf65 RHBDD3 GLUL CNKSR2 SNCB SPRR3 ACOT7 BEND4 GATD3 WARS1 TUBB2B RNF186 KRT78 RPP21 CENPS AJAP1 PIRT HKDC1 SERPINA1 TMEM31 CDKN1A NAMPT PNRC1 SLITRK4 RAET1L MSH5 FETUB FCRL4 LTB RSAD2 MELTF GALNT8 EIF2AK1 TLL2 PPL GTF2IRD2B APOC3 DGKI PI15 VWA5A FCGR2A EDN3 USP12 SPHK1 SMUG1 ZFP92 HS3ST3A1 RPN2 CCDC28B NRN1 TMEM26 MAGEB2 GSG1L HYAL1 SLC7A9 TARS1 ZBTB32 FABP1 OPCML TENM4 CYP2B6 LHCGR KLF11 IL12RB2 RASAL3 EFNA2 VAX1 KRT4 GCLM BCL3 IL17F PSMD2 WFDC12 SLURP1 SERPINA10 DYNLT2B INSYN2B PNOC GCOM1 NOL4 H4C14 PBX1 NAA11 CGB8 CEP76 EPB41L4A MS4A14 CFAP61 OCA2 CHRND VIL1 NRM MCOLN3 CTRB1 SLC26A4 NAA40 PMEPA1 GPR12 PHLDA1 SSTR1 POU2F2 SLC35E3 CD276 AQP2 AR FOXO3 HAPLN2 TTYH3 FEZF1 BOLA3 IDO2 BTN1A1 MYO1B TSHZ1 IL17REL TM4SF5 SNAI2 RGS1 MAPK10 CASP5 ACAT1 TRIM36 CETP KRT83 SMIM5 HECW1 AADACL2 PIWIL3 IFIT3 KIF25 PLD5 CDH2 MAGEA10 ID2 SERTAD1 ZNF460 UNC80 POM121L2 GPR26 CRISP3 TMEM238L CYP8B1 FNDC1 C5orf34 KLK4 MRGBP ID4 COMP ST6GALNAC1 DMBX1 SORCS3 ULBP3 DUSP4 BRINP1 TMEM177 DBF4B ERFE SULF1 ZNF74 DCAF4L1 SPATA6 TMEM82 AHSG NCAPD2 KAT2B APBA1 DENND2C CD36 SHC2 PENK POLE ACP3 POGLUT2 MADCAM1 CADM2 SPACDR EBI3 ARG2 FGL1 TNFRSF13C SPECC1 WDR54 WDR76 SERPINB2 AGAP5 GAREM2 HFM1 KIAA1210 MBD5 XKRX KIF3C INHBC CLSTN3 NOS2 CHAC1 COL2A1 SAMD8 MUC21 ZNF280A FCRLA SLC6A13 TLX1 ARSF ZNF772 AVPI1 SERPINA6 C11orf21 CEP85 ITGA2 TRAF2 ZNF367 RFC3 PRIM2 CSTA SFTPC MICB DNMT1 ZFP36L1 NOP53 PACRG FGF5 B4GALNT1 NME5 CYP2F1 PI3 SSX2 ALOX12B NSD2 BBC3 CNKSR3 ETFDH ZNF239 PPP1R1B NLN IL1A CSAG2 PLEKHG4 COL12A1 TMPRSS11A LRRC8D WDCP VAV2 VEPH1 OLR1 FBXO40 OXTR SLC28A3 SPRR1A TLR5 NLRP12 SAGE1 RPL3L CORO1A RDH12 SULT1A3 LRRC4 ZNF813 RPS6KA5 ADAMTS7 SYDE2 LDHC MROH2B SLC22A11 VSTM2L TGM5 H4C3 DCBLD2 LOX MRM2 JUND ACKR2 BAG3 NTM LASP1 GAPT TNFRSF12A DCSTAMP DUOX2 TPPP3 EPO TMEM79 RASL10B STX1A RASL10A DUSP9 MYOG GRM7 BATF2 ANGPTL3 TRIM10 C10orf143 SERPINB12 VAMP2 REELD1 F2RL2 MMP14 CBX8 IRX2 TUBA3E FOXI3 TENM2 TUBG1 SCG2 TMEM35B TMEM70 LSMEM1 H1-6 MCL1 CDK2 H1-3 IRF9 MUC22 ERICH6B H2BC21 ECM1 FAM184A MAB21L4 SLC3A2 IFNL1 DMBT1 H4C8 TPRG1 CFAP210 FUT7 PHEX GPR3 FAM216B S100A3 COL4A1 HDAC10 PARP14 GVQW3 PM20D2 MAGEA6 SGK1 FAM9B TMEM8B ANOS1 IL17D PRSS1 BTG4 CYSRT1 SYTL2 WNT9A PRR20G LTBP2 IFI6 PDXK PLOD3 UCHL1 TNFRSF4 ANKRD35 BEST3 SPRY4 USP44 NOS3 ARG1 NQO1 ESRRG GALNT2 CMTM2 LRP4 B3GNT8 CXCL11 POU2AF1 HSF5 TET1 SPANXB1 NLGN3 TGM1 CCN4 PTPRN2 KIF20B CCDC158 RAI14 SPINK8 SUSD2 C19orf84 ALOX12 GYS2 CARD9 C1orf54 EFCAB6 KLF3 FAM13B SLC41A2 PIP5K1B CYB561 SCEL MANSC4 CSTB CD52 KCNQ1 MBNL3 MID1IP1 CLYBL PTRH2 VSIG10L CHPF SLC34A2 MFAP2 VSX1 UPK1B ANKRD33 PPEF1 TTLL2 FSCN1 AVIL DEUP1 CMTM1 ASB4 RFLNA NKX1-2 CCDC60 HYLS1 SLC19A2 CALY GRP SLC66A1 APOBEC3A TCF7 LINGO3 ASPNAT ALPP FYB2 ATP13A4 PRDM1 CHRNB1 SDR9C7 ANKRD13B LBP TPD52L1 AQP3 PINLYP ERVV-2 XPR1 ANO7 STAT1 KNG1 NREP TCEAL1 NPY LRRIQ3 AKR1C4 HS3ST1 CMPK2 MYO1A PAX7 ZKSCAN4 CLDN17 RASSF5 CPE RBKS CREBRF PAH GABRD TINAGL1 SLC30A3 CCDC3 MUC5AC CPEB4 SYT13 DDX4 PPP1R3C IFNK OR7C1 WT1 POMK EEF1A1 C10orf67 POP1 PLOD1 VLDLR CCT2 SPINK13 MGAT5B ATOH8 RAET1E ELFN2 PIP5KL1 INCENP CERCAM COL17A1 FOXL2 P3H1 TMEM217 GBA3 CSAG1 PIM1 SOST EYS TEX29 ALKBH6 ADCY10 FADS1 MAGEA1 USP54 STRA8 LINGO4 RIPK2 MYC TAS2R60 FLG2 RP1 ITPKC MAD2L2 DEPDC7 KIAA1549L PDIA4 KCNMB3 TMEM170B WDR90 DLEU7 SERPINB8 MYH15 MXD1 OLFML2B KCNK7 MDM2 BMP8A PPP4R3C NKX2-2 RHCG ZNF185 S100A12 MCM8 MOV10L1 TNFRSF10D TOB1 LACTB2 RAB44 ALDH4A1 FRMD5 MIDN GFY KLK5 ADAMTS12 FOXS1 P2RX5 INHA RAPSN MAP7D2 PSPH PNMA5 ESR2 CASZ1 OR51B5 CACNA1S MAL CEP152 MRPL38 SUV39H2 AJUBA HES6 NDRG2 PTGER4 RND3 NEU4 NHLRC1 C16orf54 RNFT1 LSP1 TRIM71 JPH4 TMEM44 LRRC73 HSD17B13 CEBPD NHERF4 AMBP ZNF697 NEURL3 CELA2B CHST6 CATSPER4 CUX2 ANKRD31 ZNF835 CSMD2 PSMC3IP BMAL2 C6orf15 ALPG CCNB3 PVR PPP1R15A KIAA1549 INHBA SPRED3 SRRM5 SASH1 GINS3 SEMA4F MAS1 RCC2 NLRP10 DCBLD1 GATA4 CPO OR1J4 CPEB3 PKLR SLC23A3

Column: media-3.csv--Unnamed_0; media-3.csv--Name
Genes (666): GRIK4 SYNPR MAGEC1 ENTREP2 TAC1 RIMS4 SNAP91 CDH7 KRT79 CYTL1 RXFP4 ARSF OR5AU1 PHGR1 CAV3 NEFM CYP1A1 SGCG SLITRK1 CACNA1E CYP26B1 PGC PPP1R14D SNCB TRPM5 MARCO PASD1 ARPP21 CLDN6 PRSS33 EPHA8 CFAP45 UMODL1 CYP2C9 TAC3 UGT2B17 FOXE3 MYH7 SPRR2A MUC17 GLB1L3 PIRT OLFM1 PF4V1 CST5 SCARA5 SPRR2G PLA2G2C KASH5 MESP1 MAP2 RNF212 LDHAL6A LRRC4 SYCP2 MT1H STXBP5L SCGB2A1 IL19 WNT3A DIO1 IL13RA2 CPA6 PDZK1 ZNF560 KCNK3 AICDA CFAP91 SLC36A2 CCDC198 KCNH5 ZNF683 FMR1NB KCNH8 SLC10A4 SLC28A2 PPM1N WNT10B CACNA1B SOHLH1 PRAC1 RARRES1 JAKMIP3 OTOG MOG KBTBD12 GBX2 POU3F3 SH3GL2 LRAT ADGRE3 GCKR VWC2 TRIM15 SPINK6 CNIH2 TBR1 TAS1R1 NDST4 SCN11A NOTUM PIWIL2 SPINK4 CLVS2 ELF5 GATA2 GBX1 FAM9C SPATA21 IL31RA SLITRK4 NGB GLP2R ABCA4 PNMA5 AADAC AGMO ZNF541 FAM167A ONECUT2 FOXI1 FGF20 ABCB5 CRH CSMD1 KRT1 B3GALT5 SERPINE2 TPPP2 CDH10 C14orf39 PLAAT5 SMOC1 CBLN2 MUC4 FOXL2NB PF4 CYP2F1 ZCCHC12 CALML5 PHACTR3 ATP6V0A4 GJB1 ERVW-1 KIF1A UGT2A3 ADH4 ZSCAN5B TLX1 TRIM71 FSTL5 CADM3 MYEF2 C1QTNF9 HYDIN IGFL2 NKX2-3 AZGP1 MSI1 SALL1 TREML4 VCX3A ZNF804B CYP2C8 CFAP77 DNALI1 SEZ6L NEFH AMY2A MTNR1B SFRP1 CCDC181 FGF5 GALR2 PNLDC1 TNN LBHD2 AVP WDR17 CEACAM16 KLK10 CASP14 MAGEB2 CHRNA4 FOXI2 SRD5A2 LCN15 COL22A1 CACNG8 SOST GKN2 DCX PATE4 JAKMIP2 CIB4 AKR1C1 LTF NTS WNT16 SFTPB LAMB4 SLC47A2 NHERF4 CALHM3 LAMC2 NPY1R SLC19A3 XIRP1 KCNC1 ACKR1 APBB1IP SLC6A19 NCCRP1 GFRA2 CEACAM5 CST4 MUC16 ZBBX NEUROG3 ALOX12B ADAM23 SBK1 CALB1 AXDND1 PRRT1B AIRE TRIM54 FAM9B SHISA9 PPP1R1B KCNA7 ASB4 ARX RXFP1 CACNG7 SPMIP5 IL33R TNNT3 GRM3 TNFRSF19 CYP4F11 NLRP10 TUBB2B FGFBP2 STYXL2 ZNF117 MS4A8 POU4F1 MACROD2 VWA5B1 GLDC ANKRD1 LCE1C HDGFL1 NOS1 HAPLN1 TSPAN7 PATE2 GPR12 RTBDN CPB1 IFNK CCN4 CCL24 HMX3 SLC30A10 PPBP POU2AF1 LGALS9C IRF8 ZNF729 ERVH48-1 HABP2 MS4A15 ZMYND10 FAM228A LYZL4 KRT83 HEPACAM2 CYP19A1 SCGN CLDN19 SRXN1 TEX15 PIP ANKRD55 CYP1A2 KRT34 RBFOX3 RNF17 MAP7D2 SLC34A2 SLC12A3 EZHIP ATP1A2 CWH43 FAM3D TMEM35A TM4SF20 CDH12 TKTL1 DGKK NYAP2 PNMT PLA2G4D GAB4 DMRT3 DNAI1 TLL1 UGT2B15 NBPF6 COL6A5 SGK2 DMBT1 MUC2 PRR36 CLC GALNT16 CTCFL PLPPR3 LOC101059915 KLK3 ACTN2 TMEM45A VIT COL26A1 GPR149 UGT3A2 KCNU1 TDRD1 OR52I2 DLGAP1 OR10AD1 PZP AMBP FMN2 CTXND1 NGF CABYR NRG1 SORCS1 MUC13 SEC14L6 CHRM5 PKLR CABP7 ALDH3A1 USH1C PRSS2 GPAT2 RDH10 PROM1 F5 NPPB TMSB15A CASR IGFBPL1 VNN2 PRND NDST3 INHBE TSPYL6 FBN3 IHH CGA HTR3E HOXB9 ORM1 TCP11 AKR1B10 MAP1LC3C TWIST2 FOXE1 C10orf90 CCNA1 PLA2G3 MUC3A HHIPL2 NR5A1 C4BPB DCDC2 WNT8B DUSP15 SCN3A TDRD9 MYBPH FABP3 KIR3DL2 CA7 LOC102724560 TACR1 CCL5 CXCL12 KCTD16 MORC1 ZNF723 GRIN2B FMO3 NOTO TPSD1 MAPK4 CATSPER1 GPD1 GBP6 NRXN1 OSGIN1 OCA2 CRP CYP4F8 NLRP7 KRT81 MAB21L2 MYLK4 DSG4 SLC7A11 GRIN2A DPYSL5 SBK2 FOXN4 DNAJB13 MARCHF4 PRMT8 FRG2C HKDC1 ADGRG3 PAPPA2 TMEM151B CYP4F3 SST LHFPL4 SLC38A4 SELL LEMD1 B3GNT6 TUBA3C TMEM255A REG4 SCN4B PEX5L LONRF2 NPY CA4 CTNND2 CYP2B6 POU3F2 CIDEA HCN4 SLC2A2 PTPRN TMEM213 CUX2 IGF2 PROK2 ZNF208 XKR7 MUC6 BEST3 TRPA1 CACNG6 IRS4 TREML2 FBLL1 PAGE2B TCL1A RTN4RL1 KLK11 UNC13C LINGO2 RD3 PCDH10 MYOC C6orf118 CCK AARD GLYATL2 ADD2 NPHS1 ITLN2 RPE65 FCGBP CR1 MYPN NNAT PTPRR UNC13A FAIM2 FTCD ACSBG1 TCHH MAGEA8 FCAMR TMPRSS11B SPMAP2 APOA2 MYBPHL CHST8 NBPF4 DSC1 NKX6-3 CRNN ANKRD34B KLK2 LGR5 HSFX2 MASP1 VIL1 IL33 GPAT3 STMN4 RASSF9 NEFL FAM153A ZNF676 ADH7 ATP4A IL11 TSBP1 FGF8 SIGLEC14 CA10 KRT38 MAPT TNIP3 CYP4F2 SPINK5 RIC3 MRLN CALCB HAVCR1 OPRK1 PTPRT SPEF1 KLK7 ZNF98 CD36 CNR1 NELL1 HDC CAPN9 SPIB TRPC3 CACNA1S BEX1 PLD5 ZAN SLC47A1 SPESP1 GRM6 NR1H4 LOC441239 F7 UGT2B7 CD1B HRH3 XPNPEP2 TBATA IRX4 PAH ALK TMEM59L TM4SF4 CTSG CACNA1G SFTPA2 CADM2 STMND1 CFAP276 PI3 C2orf72 HOXB8 CREB5 FCER1A HBD UNC5D ZNF732 MB KLHL34 MMP10 MYT1 BRDT HTR2B CA8 SLC22A11 SPINK13 PVALB LINGO3 FABP7 FAM178B TLCD3B PON1 ONECUT3 NKAIN1 CST1 TH TMEM278 FCRL4 CNDP1 UCP1 SLC38A11 MYO3A B4GALNT1 ARHGAP36 TFAP2B FOXL2 GABRB2 MAL LGI3 SLC35F4 FAM133A DLK1 ZIC1 HNF4A RBP2 C16orf90 TXNRD1 OLFM3 PI16 SCGB3A2 COL2A1 VWC2L A1CF KRT84 POU5F1 CTRB2 SULT1E1 NTRK2 CKM INSL6 MYO18B ART4 SLC10A1 NPY5R HSD3B1 ASCL1 LIN28A LILRB5 PSORS1C2 TTPA LHX9 FRMPD1 CCKBR KRT77 CLDN8 IGDCC3 SLC2A14 PLAAT2 ITLN1 CAMKV ACHE TPBGL GCNT3 BCHE CES1 PRLR CYP11A1 TTR ZNF385D INSM1 CLDN10 SPAG6 ZNF99 KRT23 SLCO5A1 DCAF12L1 CNKSR2 PGLYRP2
